Paper: PMC8210586 (part 5 of 5)
Source: Rummagene, which extracts columns of genes from supplementary tables. Genes are given as human symbols even where the study used another organism, and not in the table's order.

Column: JEM_20210582_TableS12.xlsx-SupplementaryTable_12-Unnamed_6
Caption: subtypes matching their expected biological signatures (Fig. S1 D, Table S10, Table S11, and **Table S12**)  shows scRNA-seq differentially abundant imputed protein levels for each cell type annotated by Seurat v4–based multimodal reference mapping. Only markers with a positive log fold change for a given cell type are shown. Statistical significance is determined by Seurat’s implementation of the Wilcoxon rank-sum test  Click here for additional data file
Genes (94): BTLA, CD2, B3GAT1, CD22, CD209, MPL, SPN, CD226, FCGR1A, ICAM1, CD27, GYPA, CD19, NGFR, NCR1, CR1, TREM1, NCR3, CLEC4C, CD200, IFNGR1, CCR5, ITGB2, IL7R, PECAM1, IL6R, VCAM1, KIT, LAMP1, ICOS, ENTPD1, TNFRSF13C, CD36, NT5E, CD164, CX3CR1, CD52, MCAM, CLEC1B, CLEC9A, KLRB1, CD81, CD63, KLRK1, THBD, ITGA1, PDCD1, FAS, NRP1, CD96, PVR, CD274, ITGB3, ITGA2B, CD163, CD34, CD69, CD93, CR2, ITGB1, LILRA4, MERTK, CD24, HAVCR2, TIGIT, CCR4, NECTIN2, TFRC, CD55, CCR6, CD48, IL2RB, CDH2, CD9, ITGAE, CD109, CLEC12A, CD244, CD72, CD47, IL3RA, CD99, CD8A, CXCR5, ANPEP, CD40, FCRL5, CD14, LAIR1, CD86, ICAM2, SELP, CD28, SIGLEC1
